Paper: PMC12238680 (part 5 of 5)
Gene lists read by software from the paper's tables and supplementary files (Rummagene). Names were converted to human gene symbols, whatever the organism studied; row order is not kept.

Column: CTM2-15-e70388-s001.xlsx-Supp_Table_10-Unnamed_1
Genes (2016): A2M, AADAC, AAMDC, AASS, ABCA12, ABCB10, ABCC1, ABCC10, ABCC2, ABCC3, ABCC5, ABCC9, ABCG2, ABCG4, ABHD16B, ABHD4, ABITRAM, ABLIM2, ABR, ABRACL, ABTB1, ACLY, ACO1, ACSL1, ACTN1, ACVR2B, ADAMTS10, ADAMTS4, ADAMTSL4, ADAP2, ADCY6, ADGRB2, ADGRE1, ADGRG2, ADGRL2, ADIRF, ADM2, ADPRHL1, AFAP1, AGBL2, AGFG1, AGPAT1, AHR, AHRR, AIF1L, AIMP2, AJUBA, AK4, AKAP11, AKAP5, AKNA, AKNAD1, AKR1B10, AKR1C1, ALDH1A2, ALDH1B1, ALG9, ALKBH2, ALKBH5, ALKBH6, ALKBH7, ALPG, ALPI, ALPK1, ALPK2, ALPP, AMD1, AMHR2, AMIGO2, AMMECR1, AMOTL1, ANK2, ANKEF1, ANKRD13A, ANKRD13B, ANKRD2, ANKRD24, ANKRD30B, ANKRD36B, ANKRD36C, ANO10, ANTXR1, ANXA10, ANXA5, AP1AR, AP2A2, APAF1, APBB1, APH1A, APLN, APLP1, APOBEC3B, APOE, APOL1, APOL2, APOL3, APPBP2, AQP3, AQP9, AREG, ARHGAP28, ARHGAP30, ARHGAP33, ARHGEF2, ARL5A, ARL5B, ARMC1, ARMC2, ARMH1, ARPC1A, ARPIN, ARSA, ART5, ARVCF, ASAH2, ASB13, ASB2, ASF1B, ASIC1, ASL, ASTN1, ASTN2, ASZ1, ATF6, ATF6B, ATG16L2, ATG9B, ATM, ATMIN, ATP1B1, ATP2A2, ATP4A, ATP5F1D, ATP6AP1, ATP6V1E1, ATP7A, ATP7B, ATP8B4, AUNIP, AUTS2, AVPR2, AZIN2, B4GALNT2, B4GALT1, B4GALT3, BACE2, BAG1, BCL11A, BCL2, BCL2L1, BCL2L11, BCL7C, BCL9, BEST4, BICC1, BICD2, BIK, BIRC3, BIRC5, BIVM, BLACAT1, BLCAP, BLK, BMI1, BMP2, BMP4, BMP5, BMP6, BMPR1A, BMPR1B, BMPR2, BNC1, BPGM, BPNT1, BRAF, BRD3, BRPF3, BSG, BTBD3, BTC, BTF3L4, BTN3A1, BTN3A2, BTN3A3, BUB1, C11orf65, C12orf76, C17orf107, C1QBP, C1QL4, C1QTNF2, C1QTNF9B, C1S, C1orf116, C1orf167, C1orf54, C21orf58, C22orf23, C2CD2, C2CD4C, C2orf15, C2orf76, C2orf92, C3, C3orf80, C4B, C5, C5AR1, C5AR2, C5orf15, C7orf57, C8orf74, CA9, CABLES2, CACNA1H, CACNB2, CALB2, CALCOCO1, CALHM1, CALM3, CAMK2D, CAMK2N2, CAMKK1, CAMSAP1, CANX, CAPN11, CAPN5, CAPRIN2, CARD6, CARD9, CARNMT1, CARS2, CASP9, CATSPER1, CAV1, CAVIN2, CBLN2, CBX1, CC2D2A, CCDC102B, CCDC112, CCDC117, CCDC121, CCDC136, CCDC146, CCDC169, CCDC175, CCDC190, CCDC40, CCDC61, CCDC69, CCDC85A, CCDC92, CCER2, CCL20, CCL22, CCL3, CCL3L1, CCL3L3, CCL5, CCN5, CCNA2, CCNE2, CCNG1, CCNJ, CCNYL1, CCR10, CCR3, CCSAP, CD101, CD163L1, CD164, CD177, CD22, CD226, CD24, CD274, CD276, CD2AP, CD33, CD34, CD38, CD93, CDC25B, CDC42, CDH1, CDH10, CDH12, CDH24, CDH3, CDH5, CDIPT, CDK8, CDKL5, CDKN1A, CDKN1B, CDON, CDPF1, CDV3, CEACAM16, CEACAM19, CEBPB, CEBPD, CEMIP2, CENPM, CENPU, CEP120, CEP131, CEP135, CEP162, CEP250, CEP89, CERS6, CES2, CETN3, CFAP126, CFAP161, CFAP20DC, CFAP263, CFAP418, CFAP45, CFB, CFH, CFL2, CGB5, CGB8, CGN, CHCHD10, CHD1, CHI3L2, CHRM4, CHRNA9, CHST11, CHST13, CHST4, CIAO2B, CIB2, CILK1, CILP2, CIMAP2, CIROP, CISD1, CITED1, CITED4, CKAP2L, CLCF1, CLCN5, CLCNKA, CLDN1, CLDN12, CLDN3, CLDN4, CLEC18B, CLIC2, CLMB, CLMN, CLVS1, CMTM6, CMTM7, CNDP2, CNN2, CNN3, CNNM1, CNNM4, CNOT12, CNOT7, CNP, CNPY3-GNMT, CNST, CNTNAP1, COA7, COIL, COL15A1, COL17A1, COL1A1, COL25A1, COL26A1, COL4A3, COL6A3, COL8A1, COLGALT2, COMTD1, COPG2, COQ8B, CORIN, CORO1A, COX18, COX6B2, CPA4, CPNE3, CPOX, CPS1, CPT1A, CRACD, CRACDL, CRB3, CREBL2, CREG1, CREG2, CRELD2, CRIM1, CRKL, CRYAB, CRYL1, CSAG1, CSF1, CSF2, CSGALNACT2, CSMD1, CSMD3, CSNK2A2, CSPG5, CST1, CST4, CSTB, CTH, CTNNBIP1, CTRB1, CTSO, CTSS, CTTNBP2NL, CXADR, CXCL10, CXCL11, CXCL2, CXCL3, CXCR2, CYB5D2, CYBB, CYCS, CYP1B1, CYP21A2, CYP39A1, CYP3A7, CYP4F2, CYP4F3, CZIB, D2HGDH, DACT3, DAPP1, DBNDD1, DCBLD2, DCDC2B, DCN, DCP2, DCST2, DDAH1, DDIT4L, DDX20, DDX53, DDX60, DECR2, DEGS1, DENND10, DENND5B, DES, DET1, DGKA, DGKI, DGUOK, DHCR7, DHFR2, DHRS2, DHRS3, DHRS9, DHX38, DIP2A, DIPK1C, DIRAS3, DISP2, DKC1, DKK1, DKK3, DLL1, DLL3, DLL4, DLX4, DMBT1, DMD, DNAH3, DNAI2, DNAJB4, DNAJC7, DNAL4, DNASE1L3, DND1, DNHD1, DNLZ, DNM3, DNMT3A, DOCK1, DOCK3, DOCK4, DOK7, DPF1, DPF3, DPH3, DPYSL2, DRC9, DRGX, DRP2, DSEL, DTX2, DTX3L, DTX4, DUOX2, DUS3L, DUSP13B, DUSP16, DUSP23, DYNLL2, DYNLT3, DYSF, E2F1, E2F2, E2F5, E2F7, ECH1, ECM1, EDEM1, EDEM3, EEF1AKMT4, EEIG1, EFCAB10, EFCAB12, EFCAB8, EFHC2, EFNA1, EFNA2, EGFLAM, EGLN3, EIF2S3B, EIF4E3, EIF4EBP1, ELAPOR1, ELF3, ELF4, ELK1, ELK3, ELL2, ELOVL6, EMC10, EMID1, EMP1, ENAH, ENTPD1, EOLA1, EOLA2, EOMES, EPB41L1, EPB41L3, EPB41L4B, EPB41L5, EPHA10, EPHA6, ERAP1, ERBIN, ERGIC1, ERI1, ERMAP, ERMARD, ERP44, ERV3-1-ZNF117, ERVH48-1, ESPN, ETV7, EVA1B, EXOC3L4, EXOC5, EXOSC1, EXPH5, EXTL2, EXTL3, F10, F2RL2, FA2H, FABP3, FAM111A, FAM111B, FAM117B, FAM124A, FAM131C, FAM133A, FAM13C, FAM171A1, FAM174A, FAM180A, FAM228B, FAM234B, FAM3C, FAM43A, FAM53B, FAM81A, FAM91A1, FANCD2, FANCD2OS, FANK1, FAS, FAT4, FBLL1, FBLN1, FBN1, FBRS, FBXL20, FBXO10, FBXO36, FBXO4, FBXW10, FBXW10B, FCMR, FDXACB1, FETUB, FGD6, FGF13, FGF18, FGG, FGL1, FIBIN, FIGN, FJX1, FKBP7, FLG, FLNC, FLOT2, FLRT3, FMN1, FMNL3, FMO2, FNTA, FOLR3, FOSL1, FOXD1, FOXF1, FOXL1, FOXL2NB, FOXN2, FOXN3, FOXO4, FOXR1, FOXS1, FRK, FRMD3, FRY, FSIP1, FST, FSTL4, FTL, FUOM, FUT4, FUT8, FXN, FZD10, FZD4, GABARAPL1, GABBR1, GABRD, GABRQ, GABRR2, GAL3ST3, GALNT1, GALNT6, GALR2, GAMT, GANAB, GAR1, GARIN1B, GARIN5A, GAS1, GAS6, GATA1, GBP1, GBP3, GBP4, GBP5, GBX2, GCA, GCKR, GCNT3, GCOM1, GEM, GFI1B, GFPT2, GINS1, GIPR, GKN1, GKN2, GLDN, GLIPR2, GLIS2, GLRA3, GLT8D2, GLTP, GLYATL1, GM2A, GMFB, GMPR2, GNA15, GNAO1, GNB5, GNE, GNG11, GNG7, GNGT2, GNMT, GNS, GOLT1A, GORASP2, GOT2, GPAT2, GPD1L, GPHRA, GPHRB, GPM6B, GPN1, GPNMB, GPR132, GPR137C, GPR155, GPR156, GPR157, GPR173, GPR37L1, GPR55, GPRC5B, GPSM3, GPX8, GRAMD1A, GRAMD2B, GREB1, GREM1, GREM2, GRHL3, GRIN1, GRIN2B, GRIN2C, GRIP2, GRK4, GRM2, GTF3C6, GUSB, GXYLT2, H1-4, H2AC6, H2AC8, H3C8, H4C11, HACD2, HADHA, HAP1, HCN4, HCST, HDIP1, HEATR9, HECA, HECW2, HEG1, HES2, HES7, HHIPL2, HIBADH, HIBCH, HIGD1B, HIKESHI, HINT3, HK1, HKDC1, HLA-A, HLA-B, HLA-F, HMCN2, HMOX1, HNRNPR, HOGA1, HOXA2, HOXA3, HOXC6, HPD, HPGD, HSBP1L1, HSD11B2, HSDL2, HSF2, HSH2D, HSP90B1, HSPB7, HYAL2, HYAL3, ICA1L, ICAM1, ICAM4, ICMT, IDH3G, IFI27, IFI35, IFI6, IFIH1, IFIT1, IFIT2, IFIT3, IFITM2, IFITM3, IFNGR1, IFNL1, IFNL2, IFNL3, IFT38, IGF1, IGF1R, IGF2BP2, IGF2BP3, IGFBP1, IGFBP3, IGFBP5, IGFBP6, IGFL4, IGFN1, IKZF2, IKZF5, IL11, IL15RA, IL18, IL1B, IL1RAP, IL31RA, IL32, IL34, IL36RN, IL4I1, IL6, IL6R, ILF2, IMPDH2, INAFM1, INAFM2, INPP4B, INPP5D, INPP5J, INSR, INSYN1, INTS8, IQCK, IQCN, IQGAP2, IQSEC2, IREB2, IRF1, IRF2, IRF6, ISG20L2, ITGA5, ITGA7, ITGAD, ITGB1BP2, ITGB8, ITPR1, JAKMIP2, JAZF1, JCAD, JDP2, JHY, JKAMP, JMY, JPH2, JPT2, JUND, KANK3, KATNAL2, KCMF1, KCNA7, KCND3, KCNE5, KCNG3, KCNH3, KCNJ15, KCNK15, KCNK5, KCNK7, KCNMA1, KCNQ2, KCTD13, KCTD16, KIAA0040, KIAA0319, KIAA0513, KIF12, KIF18A, KIF5C, KLF11, KLF13, KLF2, KLF9, KLHDC8B, KLHDC9, KLHL24, KLHL27, KMO, KNSTRN, KPTN, KRCC1, KRT15, KRT17, KRT18, KRT34, KRT81, KRTAP1-5, KTN1, L3HYPDH, LACC1, LACTB, LAG3, LAMA4, LAMC2, LAMP3, LAPTM5, LARGE2, LARP6, LATS2, LBH, LCE1B, LCE1E, LCE1F, LCE3E, LCK, LCN1, LDHA, LDHD, LDLR, LEPR, LETM1, LETM2, LFNG, LGALS3BP, LGALS4, LGALS7, LGALS7B, LGALS9B, LGALSL, LGR5, LGSN, LHFPL2, LHX9, LIFR, LIMA1, LIN7B, LINC02798, LINGO2, LIPT2, LLPH, LMCD1, LMNTD1, LMO1, LNP1, LOC102724474, LOC107986346, LOC107987457, LOC112694756, LOC122455342, LOC124900275, LOC124907803, LOC128125822, LOC128966601, LOC128966744, LOC131768270, LONRF2, LONRF3, LOXL1, LPGAT1, LPL, LRATD2, LRG1, LRIF1, LRRC20, LRRC37A3, LRRC59, LRRC8A, LRRC8C, LSM3, LSR, LTBP2, LTK, LTO1, LUZP1, LY6D, LYG2, LYPLA2, LYSMD2, LYSMD3, LZTS3, MAB21L4, MADCAM1, MAG, MAGEA1, MAK, MAK16, MAL2, MALSU1, MAML2, MANEAL, MANF, MAOA, MAP2, MAP2K3, MAP3K3, MAP3K7CL, MAP3K8, MAP4K2, MAP7, MAP7D1, MAPK11, MAPK15, MAPK4, MAPK8IP2, MAPKBP1, MAPRE1, MAPT, MARCHF3, MARVELD1, MAST2, MAST4, MAX, MBLAC1, MBNL1, MBOAT1, MCM2, MCOLN3, MCRIP1, MDC1, MDGA1, ME3, MECOM, MED8, MEF2C, MEI1, MEOX1, MERTK, MESP2, METAP2, METTL1, METTL21A, MFGE8, MGAT3, MGAT4A, MGLL, MICAL1, MICALL1, MICB, MIMS2, MINAR1, MIP, MIS12, MISP, MISP3, MITF, MLLT11, MMD, MMEL1, MMP1, MMP19, MMP7, MOB1A, MOB2, MOB3A, MORC3, MPDU1, MPP2, MPZL3, MRE11, MRPL12, MRPL28, MRPL55, MRTFB, MSX1, MTAP, MTARC1, MTHFD2, MTHFR, MTRR, MTURN, MTUS1, MUC1, MUC16, MUC17, MUC19, MUC5AC, MXD3, MXD4, MYEOV, MYH10, MYH16, MYL9, MYLK3, MYO15B, MYO16, MYO1A, MYO1G, MYO7B, MYOF, MYOM1, MYOM3, MYORG, MYRF, MYT1, MYT1L, NAA30, NACA, NACC1, NAGLU, NAP1L3, NAP1L5, NAPG, NAT1, NATD1, NAV3, NBPF4, NBPF6, NCALD, NCAPH, NCDN, NCF2, NCK2, NCOA6, NCOA7, NDUFAF3, NDUFAF4, NECAB1, NECTIN3, NECTIN4, NEDD4, NEDD9, NEK6, NEURL1B, NF2, NFATC2, NFATC4, NFKB2, NFKBIA, NFKBIL1, NFXL1, NHERF1, NHLH1, NHLH2, NIBAN3, NICOL1, NID1, NIFK, NIPAL2, NIPAL3, NKIRAS1, NKX3-2, NLRC3, NLRP1, NLRP3, NME4, NMI, NMNAT2, NMNAT3, NNMT, NOB1, NOCT, NOLC1, NOP10, NOSIP, NOTCH3, NPAS3, NPAT, NPHS1, NR2F6, NR4A2, NR4A3, NRAS, NRBP2, NSA2, NT5DC3, NT5DC4, NTAN1, NTF4, NTNG1, NTRK1, NTSR1, NUAK2, NUDT16, NUMA1, NUP214, NUP50, NUPR1, NUS1, NUTM2B, NXF3, NXPH4, NXT2, OAF, OAS2, ODC1, OLFML2A, OLFML2B, OLR1, OPN3, OPRL1, OR2A1, OR2A7, OR2I1, OR51B4, OR51B5, ORMDL3, OSBP2, OSBPL1A, OSBPL3, OSBPL7, OSCAR, OTP, OTUB2, OTULINL, OTX1, P2RX5, P2RY6, P4HTM, PACSIN2, PADI3, PADI4, PAEP, PAFAH1B2, PAGE1, PAGE5, PAH, PAK1, PAK4, PALLD, PALM, PAPPA, PAQR5, PARD6A, PARD6B, PARP12, PARP14, PARP16, PARP3, PARP9, PARPBP, PATJ, PATL1, PBLD, PBX1, PCBP4, PCDH7, PCED1B, PCK2, PCOLCE, PCYT1A, PDCD1, PDE4B, PDE4C, PDGFB, PDGFD, PDGFRB, PDGFRL, PDIA3, PDIA4, PDIK1L, PDPN, PDPR, PDZK1IP1, PEAK1, PEAR1, PEDS1, PELI1, PFKFB2, PFKM, PGAP1, PGF, PGM1, PHACTR3, PHF21B, PHGDH, PHKA1, PHOSPHO1, PHYH, PHYHIP, PHYHIPL, PI4KA, PIDD1, PIERCE1, PIGP, PIGW, PIK3C2B, PIK3CD, PIK3IP1, PIK3R3, PIM3, PIWIL2, PKD1L2, PKIA, PKN3, PKP2, PKP3, PLA2G12A, PLA2G4A, PLA2G4E, PLAAT2, PLAAT4, PLAC8, PLAT, PLAUR, PLCB2, PLCG1, PLCL1, PLEK2, PLEKHA1, PLEKHA3, PLEKHA7, PLEKHF1, PLEKHG5, PLEKHH1, PLEKHH2, PLEKHS1, PLOD2, PLOD3, PLPP5, PLXDC2, PM20D2, PMCH, PMP22, PNKD, PNO1, PNRC2, PODXL2, PON1, PON2, POPDC1, POPDC3, PORCN, POU3F2, PPA1, PPAN, PPARA, PPARGC1A, PPAT, PPFIBP2, PPIB, PPIC, PPM1B, PPM1L, PPME1, PPP1R13B, PPP1R15B, PPP1R18, PPP1R2C, PPP1R3B, PPP1R3D, PPP2R1B, PPP2R2B, PPY, PRADC1, PRDM6, PRELID1, PRELID3B, PRKAA2, PRKACA, PRKAR1A, PRMT1, PROM1, PROZ, PRPF3, PRPF38A, PRPH, PRPSAP2, PRR13, PRR14, PRSS12, PRSS16, PRSS27, PRTG, PRXL2B, PSAPL1, PSG6, PSMB10, PSMB8, PSMB9, PSMD2, PSME1, PSME2, PSME3IP1, PSTPIP2, PTCH2, PTCHD4, PTER, PTGER4, PTGS1, PTHLH, PTPN22, PTPRH, PXYLP1, PZP, QKI, QSOX2, R3HDM1, RAB11FIP5, RAB15, RAB17, RAB23, RAB30, RAB38, RAB3B, RAB40B, RAB40C, RAB42, RAB5C, RAB6B, RAB8A, RAB9A, RAC2, RACK1, RAD23B, RAD54B, RADIL, RAET1L, RALB, RALGDS, RANBP17, RAP1A, RAPGEF1, RARRES1, RASGRF2, RASSF2, RBM20, RBMS3, RBMXL1, RBPJ, RCBTB1, RCHY1, RCSD1, RDH10, RDH8, REEP1, REEP4, REEP5, RELA, RELB, RELL1, RERG, RFX2, RGPD2, RGS12, RGS4, RGS7, RHBDD1, RHBDF1, RHBDL3, RHOU, RHOV, RIC3, RILPL2, RIN1, RINL, RINT1, RIOX2, RNASE7, RNF11, RNF122, RNF144A, RNF144B, RNF157, RNF20, RNF217, RNF38, RNF4, RNF40, RNF43, RNF44, ROM1, ROR1, RORC, ROS1, RP1L1, RPAP2, RPL12, RPL22, RPL22L1, RPL36, RPL3L, RPLP0, RPP14, RPS2, RRAGD, RRAS2, RRBP1, RRS1, RSAD2, RSPH4A, RSPRY1, RTL9, RTN4IP1, RTP4, RUBCNL, RUNDC3B, RUSC1, RUSF1, RUVBL2, RXRA, RYBP, RYK, RYR2, S100A13, S100A16, S100A2, S100P, S1PR4, SAA1, SAA2, SACK1B, SACK1E, SAE1, SAMD12, SAMD15, SAMD4A, SAMD4B, SAMSN1, SAMTOR, SANBR, SARM1, SAT1, SBK1, SBK2, SBSN, SCAMP5, SCARF1, SCD, SCG5, SCML2, SCN3A, SCNN1D, SCYL1, SDC4, SDR9C7, SEC14L1, SEC23A, SEC24A, SELENOT, SEMA3F, SEMA4G, SEMA5A, SEMA5B, SENP7, SEPTIN3, SEPTIN7, SEPTIN8, SEPTIN9, SERINC2, SERPINB11, SERPINB5, SERPINE1, SERPINF2, SERTAD3, SERTAD4, SET, SFT2D1, SFXN1, SGO1, SGPP2, SH2D3A, SH2D7, SH3BGRL, SH3BP5, SH3PXD2A, SH3RF2, SH3TC2, SH3YL1, SHBG, SHKBP1, SHOC1, SHOC2, SHOX2, SHQ1, SIDT2, SIGLEC12, SIGLEC15, SIGLEC16, SIK2, SIK3, SIRPA, SIX1, SKA1, SKIDA1, SKP2, SLAMF9, SLC11A1, SLC11A2, SLC16A13, SLC16A8, SLC16A9, SLC17A7, SLC18B1, SLC1A3, SLC1A4, SLC24A1, SLC25A22, SLC25A24, SLC25A29, SLC25A39, SLC25A43, SLC27A2, SLC28A3, SLC29A2, SLC29A4, SLC2A3, SLC30A6, SLC30A9, SLC31A1, SLC35A4, SLC35D1, SLC39A12, SLC39A14, SLC39A6, SLC40A1, SLC43A2, SLC44A1, SLC46A1, SLC4A11, SLC4A3, SLC4A4, SLC51B, SLC5A2, SLC5A3, SLC6A12, SLC6A6, SLC7A2, SLC7A8, SLC9A1, SLC9A3, SLC9A9, SLC9D1, SLCO2B1, SLCO4A1, SLFN12, SLITRK6, SLMAP, SLX4IP, SMAGP, SMAP1, SMIM10, SMIM14, SMPD3, SMTN, SNAI1, SNN, SNRPD3, SNTB1, SNX10, SNX12, SNX22, SNX29, SNX7, SOCS2, SOCS3, SORBS1, SORL1, SOS1, SOX18, SOX9, SP140, SPACA4, SPAG1, SPAG17, SPAG5, SPATA12, SPATA33, SPATS2, SPDYE2, SPEF1, SPINK5, SPMIP4, SPMIP9, SPNS3, SPRING1, SPRR2A, SPRY1, SPRY4, SPRYD3, SPTA1, SPTBN1, SPTBN5, SPTSSA, SRBD1, SRC, SRGAP3, SRGN, SRMS, SRP14, SRRM3, SSB, SSC4D, ST14, ST18, ST3GAL4, ST3GAL6, ST6GALNAC5, STAC, STARD13, STARD7, STAT3, STAT4, STAT5B, STEAP2, STEAP4, STK24, STOM, STOX2, STPG1, STPG3, STRADA, STX1A, STXBP6, STYXL2, SUCO, SUGCT, SULF1, SULT1B1, SUSD2, SUSD6, SUV39H1, SUV39H2, SVEP1, SYNE2, SYNE4, SYNGR1, SYNGR2, SYNPO, SYNPO2, SYPL1, SYT11, SYT12, SYT14, SYT16, SYT7, SYTL4, TACSTD2, TAF1B, TAFA3, TAGLN2, TAP1, TAP2, TAPBP, TAS2R10, TBC1D10C, TBC1D19, TBC1D20, TBC1D23, TBC1D2B, TBPL1, TBX2, TBX20, TBX4, TCAIM, TCEANC2, TCERG1, TCF19, TCF3, TCIM, TCN2, TCP11L2, TCTN3, TDP1, TEAD4, TECR, TENT5C, TEX261, TEX29, TEX9, TFAP2A, TFCP2L1, TFG, TFR2, TFRC, TGFBR3, TGM2, THAP12, THAP5, THBS1, THBS2, THEM4, THRB, THUMPD2, TIGAR, TIMCC, TIMP2, TIMP3, TLCD2, TLE2, TLE5, TLN2, TLNRD1, TLR3, TM4SF1, TM7SF3, TMC7, TMC8, TMCC1, TMEM100, TMEM107, TMEM123, TMEM145, TMEM147, TMEM150A, TMEM156, TMEM167A, TMEM17, TMEM170B, TMEM171, TMEM178B, TMEM184B, TMEM184C, TMEM201, TMEM238, TMEM25, TMEM254, TMEM258, TMEM267, TMEM45A, TMEM52B, TMEM64, TMEM87B, TMEM91, TMPO, TMPRSS11E, TMPRSS3, TMPRSS6, TMPRSS7, TNFAIP2, TNFAIP8, TNFRSF12A, TNFRSF25, TNFSF14, TOB1, TOM1L1, TOMM34, TOMM7, TOR1AIP2, TOX, TP53AIP1, TP53I3, TP53INP2, TP63, TP73, TPD52L1, TPK1, TPM3, TPSG1, TRAFD1, TRIM10, TRIM15, TRIM16, TRIM21, TRIM29, TRIM63, TRIM69, TRIM8, TRIP13, TRPV6, TSC22D2, TSGA10IP, TSPAN12, TSPAN15, TSPAN5, TST, TTC13, TTLL11, TTLL12, TTLL7, TTPA, TUB, TUBA4A, TUBAL3, TUBB2B, TUFT1, TUSC1, TXNDC16, TXNRD1, TYSND1, UAP1, UBA7, UBE2D4, UBE2E1, UBE2L6, UBE2Q1, UBE4A, UBQLN2, UBXN2B, UCP3, UGCG, UGGT1, UGT2B7, UHRF2, ULK3, UNC13A, UNG, UNK, UPK2, UPK3B, UQCC6, USF3, USH1G, USP18, USP43, USP49, UTP25, VAPB, VASN, VAV1, VAV3, VCL, VEGFD, VEPH1, VGLL3, VIPR1, VIT, VMA22, VOPP1, VPS37D, VPS41, VPS8, VSIR, VTN, VWA7, WASF2, WASL, WBP2, WDR18, WDR3, WDR37, WDR45, WDR54, WDR55, WDSUB1, WIPI2, WNK4, WNT10A, WNT4, WRNIP1, WWC1, XAF1, XNDC1N, XPR1, YBX3, YDJC, YIPF6, YJEFN3, YJU2, YOD1, YPEL2, YPEL3, YRDC, YY2, ZBTB1, ZBTB38, ZBTB39, ZBTB41, ZBTB5, ZBTB7A, ZBTB8A, ZC3H12A, ZC3H12B, ZC3H18, ZCCHC2, ZCCHC3, ZDHHC7, ZFAND5, ZFHX2, ZFP1, ZFP37, ZFYVE21, ZG16, ZKSCAN2, ZMAT1, ZNF107, ZNF117, ZNF121, ZNF138, ZNF213, ZNF254, ZNF267, ZNF268, ZNF273, ZNF280B, ZNF331, ZNF346, ZNF350, ZNF354A, ZNF385A, ZNF428, ZNF467, ZNF480, ZNF488, ZNF507, ZNF512B, ZNF521, ZNF532, ZNF548, ZNF57, ZNF593, ZNF597, ZNF624, ZNF653, ZNF66, ZNF680, ZNF695, ZNF703, ZNF704, ZNF714, ZNF721, ZNF761, ZNF765-ZNF761, ZNF883, ZNF92, ZNHIT6, ZP3, ZP4, ZSCAN31

Column: CTM2-15-e70388-s001.xlsx-Supp_Table_11-Supplementary_Table_11_The_DEGs_APA_of_METTL3_IGF2BP2_knockdown_by_RNA-seq_PAS-seq_Related_to_Figure_S6K
Genes (84): ABCC3, AHR, ANTXR1, AP1AR, BCL9, BLCAP, BSG, BTBD3, CABLES2, CALU, CAPZA1, CD2AP, CDK6, CKAP2, CPNE3, CREBL2, CREG2, CXADR, DENND5B, DMD, EMC10, ERGIC1, ERLIN2, ERMP1, GFPT1, GMFB, GNS, GOPC, IREB2, ISOC1, JAZF1, LDHA, LMAN1, MAK16, ME3, MPZL3, MTMR4, NDUFAF3, NEDD4, NRAS, NT5E, NUP214, NUS1, PAFAH1B2, PARP14, PDE3A, PFN2, PIP4K2A, PLAUR, PLEK2, PLEKHA1, PLXDC2, PM20D2, PMP22, PPME1, PPP2R1B, PRKAR2A, QKI, RNF11, RORC, S100A2, SEPTIN7, SFT2D1, SFXN1, SIK2, SLC2A3, SLC35D1, SLC44A1, SLC7A2, SLC7A5, SNX10, SOWAHC, STAT5B, STYX, TBC1D9, TEAD1, TFRC, TGFBR2, TGFBR3, TGM2, TMPO, VAPB, WSB2, ZFAND5
